Gene lists read by software from the paper's tables and supplementary files (Rummagene). Names were converted to human gene symbols, whatever the organism studied; row order is not kept.

Genes (9): TRIM69, TRIM25, TRIM56, TRIM32, PML, TRIM23, TRIM28, TRIM37, TRIM21
Column: BST-48-2615.nxml--TRIM
Caption: complex with E2s or E2∼Ub conjugates, and in the context of larger TRIM fragments (**Table 1**)  Structural information available on TRIM RING domainsTRIM5αTRIM19TRIM21TRIM23TRIM25TRIM28TRIM32TRIM37TRIM56TRIM69

Paper: PMC7752041
